Source: Rummagene, which extracts columns of genes from supplementary tables. Genes are given as human symbols even where the study used another organism, and not in the table's order.

Genes (12): HLA-DRB1, MT2A, RPS26, GZMK, ZFP36L2, IL32, TNFAIP3, ITM2C, JUN, GTF3C1, HOPX, ZFP36
Column: spectrum.02839-22-s0003.xlsx-Sheet1-Table_S3_Unique_genes_of_depleted_subgroups

Genes (27): ZFP36L2, SHPRH, MT2A, TUBA1C, AHNAK, IL32, H1-10, IFITM2, GZMK, HOPX, JUN, JUND, ITM2C, ZFP36, NFKBIA, VIM, UCP2, GTF3C1, HLA-DRB1, TNFAIP3, PPP1R15A, IFRD1, ISG15, RNASET2, RPS26, IER2, PASK
Column: spectrum.02839-22-s0003.xlsx-Sheet1-Unnamed_1

Paper: PMC10100881
